Paper: PMC10579843
Gene lists read by software from the paper's tables and supplementary files (Rummagene). Names were converted to human gene symbols, whatever the organism studied; row order is not kept.

Column: IH_2300003_Supplemental_2.xls-Sheet1-Unnamed_8
Caption: 1 first-in-human (guselkumab) and phase 3 ACCEPT (ustekinumab) patient subsets demonstrated > 70% concordance (**Supplemental Table I**)  Click here for additional data file
Genes (1098): CFB, MX2, SNRPN, NT5C3A, TTC39A, NLRX1, IVL, POLB, ARHGEF28, LY6D, COX7A1, ITGB5, HPSE, FANCC, CSF2RB, CHP2, TOMM5, CSTA, SHFL, CRIP1, SCGB1D2, GBP1, SERPINA3, MAFF, SDR9C7, MCF2L2, MPZ, IRF1, TRPC1, EHF, SERPINB9, FAM234B, ZWINT, MKI67, SLC30A1, KLRK1, EFEMP1, SLC5A1, SLC15A1, CYSRT1, IFI44L, SFT2D2, KLK9, NCOA7, EIF4E2, LYSET, FBXO45, SLC28A3, CYP1B1, PLAAT3, ZC3H12A, FRMD8, CYBRD1, PPIL1, TMEM116, FAM13A, CARD14, TPBG, GYG2, SQOR, ANLN, KLK6, CD68, FGG, MCTS1, NAA50, ATP13A4, C4orf36, SAA1, TNFRSF21, EGR1, TLE3, PLA2R1, FAR2, RALA, DENND2C, JMY, KRT17, SETD5, HAL, SEMA3G, PCDH7, TIMM8B, NSF, RBFOX2, ZNF410, GAN, RACGAP1, TMOD3, TGFBI, CARHSP1, GZMA, UBLCP1, CDK5R1, LCN2, CNFN, CFAP70, NOD2, TMEM40, ANKRD36B, PCP4L1, ATOX1, DDX39A, LLPH, PLBD1, TMEM54, LSP1, TNS1, WDR4, CYB5R2, GDA, C1QBP, PPFIBP1, PPP1R14A, CYP4B1, ASCC3, GM2A, VSIG10L, LPL, NFIX, MTSS2, ECRG4, PARP14, MYO1B, TYMP, EIF4A1, PSMB8, SMPD3, SLAMF8, FOXC1, AASS, APOBEC3B, PSMA5, SH3BGRL2, NEGR1, PDPN, PDLIM4, TCEAL9, CCND1, SLC23A2, ELAPOR1, S100A16, NDNF, RIGI, IFI44, CDH3, CYCS, ZSWIM6, PSMB6, GNAI3, GGCT, BIRC3, CKS2, AMMECR1, FRZB, CYP4F22, CCL5, ISG20, RABIF, SYNPO2, ZNF595, PFKL, KRT19, DST, NFKBIZ, ECT2, SUSD4, CA13, CFH, NAV3, RBMS3, UGT1A6, ZNF573, SERPINB3, FGF14, SERPINB13, FAM43A, RHPN2, ASPM, KRT77, SLC8A1, TRIM16, ZDHHC21, KRT15, NUP37, RPRML, TAP2, ADIPOQ, NPY1R, GDPD3, RAB5IF, PELI2, SFRP1, RHOBTB3, PLA2G3, SAR1B, CTSC, PAPLN, CERS3, SPINK5, STAT1, GJB2, GPRC5B, TLR2, ARPC5L, FGFBP2, MAML2, AKR1B10, KLF9, ITPR2, SPTLC2, CPSF2, SRPK1, N4BP1, LYPLA1, CENPN, CASQ2, NOCT, RBBP6, KLK5, PSME2, ZNF506, NTRK2, CENPW, PDK3, IL36RN, BORA, KCNJ15, EME1, CARD16, RGMB, LCE3D, PARP9, TMC5, HIGD1A, KRT78, HSD3B1, TBX3, RORA, FUT1, CREBRF, FILIP1, ANKH, NAA15, SPTAN1, CKAP4, LRRC8B, UNC5B, SKA2, IGFL1, SRD5A3, PANX1, COBL, RCOR1, TFB2M, CA6, BTBD16, EPN3, GRHL3, NSD2, GK3, H2AC6, XDH, IL36G, SPRR1A, SPC25, IRF9, SQLE, IFI6, CMTM6, LCP1, SOD2, PIP, ABCA5, INHBA, MRPL13, CLPX, PLSCR1, TGFA, CFAP251, CLCN3, BTBD19, TNFSF10, LRG1, CTLA4, SAMD9, FIBIN, FOXN1, COMMD8, HSPA12A, RTN4, FCGR3B, LYN, DNER, GNA15, XAF1, PCNA, GXYLT2, CD24, PCSK6, GID8, IRF7, TMEM47, NFE2L3, WIF1, DTNA, MAMDC2, ZNF224, THRSP, POLR3G, CARD6, IL21R, DENR, GGCX, HBA2, FADS1, WNT5A, DAPP1, HCAR3, RLIG1, THBD, PRR11, ATP12A, KRT7, DSG2, RB1, RNF11, TRIM2, SLITRK6, GPX2, KYNU, PHYH, TMEM43, MED8, RAET1E, IFITM1, HYAL4, CDC20, C12orf75, TTC9, FCHSD1, SGPP2, KLK13, CNDP2, S100A9, PYCARD, ALOX12B, SERPINB12, EPS8, MUC1, EHD4, PCP4, SERPINB1, RASAL2, CAND1, FYB1, ARG1, ZC3H12C, SAMHD1, NUSAP1, MSMB, GINS2, EEF2K, SYT17, CXCR2, GATA3, DCN, LAMP3, ALCAM, KPNA2, CCL18, RBP4, GTF3A, RDH12, TPI1, EP400, NSG1, FADS2, ELOVL4, TMEM167A, TLCD4, CDKN3, PM20D1, AQP5, MICALL1, TRIM69, ATP6V1B2, TNFRSF25, CLCA2, CRCT1, PNPT1, NUMA1, BCL10, CPE, SCAPER, ADAP2, CCNB2, PPP1R3C, DIO2, LAMTOR3, PRUNE2, MYH11, RHOJ, RRP15, ELOVL6, CD274, IL4R, DDX60L, ARSF, MYH14, MLLT10, MSRB3, HSPA4, TGM1, LRP4, HBG2, SOX7, NCALD, CYP2C18, XKRX, PBK, JUNB, SCGB2A1, SPTBN1, BZW1, TWF1, H3C7, HMGCR, TMEM45A, UPP1, PARD3, CDSN, PPARGC1A, ZNF750, FABP4, H3C11, ZNF836, ACP3, RAB11A, WFDC12, PLIN1, NOP16, UBE4B, PRR4, HK2, LAMB4, TIGAR, SDR16C5, OLFM2, TAF13, RAB38, DDX21, H2BC9, HBA1, PDK4, POSTN, SLC14A1, TOP2A, SCGB2A2, RHCG, TRIM25, EPCAM, TXNDC17, LTF, SSPN, PTGER3, PRSS27, PPP1R1A, CLMP, CDON, ADRB2, HAS3, EAF1, S100A2, BCL2, EPB41L4B, ENPP1, BLNK, PTPRC, NR2F2, GPR15LG, SLC16A1, MAP1B, LAP3, CMPK2, AOC3, NME1-NME2, EPHB2, NPM1, GSTP1, HNRNPH2, SACK1A, TNIP3, MX1, APOL2, EIF2S2, LEPR, AP4E1, DNAJB1, KRT16, ADH1B, DCUN1D5, NMI, ABRACL, ATP10B, PTAFR, KLHL18, ARL5B, RSAD2, FST, CYP51A1, DNAJC5, GALNT6, MFAP5, UGCG, PAWR, DMD, LYPD5, PLCXD1, IFIH1, TMPRSS11D, KLHDC7B, GLCCI1, FUT3, P4HB, YOD1, FERMT1, EIF6, DNASE1L3, UBE2F, ACTR6, GABRP, GMFB, AGTR1, SPATA6, HERC6, A2ML1, CDKN1A, SLIT2, GRHL1, NETO2, PSAT1, MREG, HS3ST3B1, PADI2, TMEM79, TFCP2L1, WASL, STARD9, CRABP2, GALNT15, PLN, CDCA2, TRIM22, SLURP1, LEPROTL1, SUB1, MYL9, CRTAP, IL37, S100A12, KIF18B, SYNCRIP, PDLIM3, OAS3, PSPH, SP100, GNL1, S100A8, ATP6V1D, CTPS1, RIPOR3, CHPT1, AP2S1, SPRR2G, KCTD11, PPP2CA, RND3, ZNF253, MPHOSPH6, TRPV1, ABCA12, GLTP, IRX1, MAP3K9, DDAH1, PDXDC1, IGSF22, SLC30A9, TMEM165, GPR68, CARD18, GSKIP, RNPC3, ARL5A, ISG20L2, LYNX1, SCN7A, PCLAF, TRIM7, ROPN1B, KLC3, ADIRF, ISG15, ACTG2, PLCB4, CALHM6, FGFBP1, MED23, CCL2, SRXN1, CALML5, PLAT, CD83, IDE, ITM2A, SULT2B1, STON2, TIMELESS, RERGL, MRPL15, OLFM1, F3, PLEKHA5, WDR72, GBP3, EIF5, MAST4, PLA2G4D, TIMM13, TNNI2, TSPAN8, OAS1, DSG3, KLK10, FOSB, PANK1, RIMS3, SPRR2A, CYP3A5, FUT2, CDHR1, CXCL2, FABP7, EIF4A3, SORBS1, CEP55, LDLR, SERPINB2, FZD7, RAB11B, ANXA9, PPIF, VNN1, CGNL1, EXPH5, CORO2A, APOL6, PRMT5, PGAM1, FAM162A, HMOX1, CSNK1A1, MYD88, IGSF3, ERO1A, PSMC6, DFFA, SLC16A10, GCH1, RTP4, PFN2, MYLK, GJB6, CNIH1, EIF4E, TIMP3, KRTDAP, PGD, RAN, SRGAP1, CNTNAP3, KCNJ2, TOP1, DLGAP5, BTC, ACTA2, FZD5, SLC12A2, BPIFC, MAD2L1, ORMDL2, PSME3, TDP2, ETF1, TTC22, IL1B, CTSB, COXFA4L2, CENPF, RNASE4, ADGRL3, TSPYL5, NDC80, UBE2D1, HMMR, KRT6B, KRT80, GRPEL1, KIF20A, DUSP14, TPX2, RAB25, HSPB6, USP2, MKKS, PDE4D, CKMT1B, PRELID3B, RB1CC1, COA6, CXCL1, IL36B, ATP11B, MRTFB, CHD6, SERPINB4, PDE4DIP, ALDH1A3, SLAMF7, RDH16, LONRF1, CASP8, MRPS17, PTP4A1, CACNB4, CFTR, IER5, PTTG1, SLC39A6, FABP5, NIPAL4, SCO2, UNC93A, CEP19, CCL20, HSPH1, PSMD14, TCF7L2, GPR87, AMPD3, SHB, LIFR, SORL1, CNKSR2, TYMS, MTX1, EPOP, RNASE7, BMAL2, ZNF254, SOCS3, SMAGP, STS, GBP6, GINS3, EPSTI1, MUC6, RAB11FIP1, TUBE1, EPHA4, NDRG4, PRRG4, HIF3A, ACTN4, DIAPH3, ALAS1, CD47, CTR9, CLEC7A, DHRS9, SNX25, SCARA5, SLC7A5, PARPBP, MGST1, GINS1, DCUN1D3, PRDM1, VSNL1, PI3, TPM2, FHL1, CALML3, HBB, PRLR, BIRC5, SPIN4, TJP1, CFAP45, AIM2, HSD11B2, ACACB, LRP10, ANKRD22, TTC1, MOB4, MEOX2, OAS2, ADAM9, ESYT3, SUPT4H1, MRPL14, EFNB2, LSM5, MFHAS1, YME1L1, PPP2R2C, SLC16A6, FGD4, C9, TMEM86A, GAL, ARHGEF7, BUB3, MUC4, PON2, UCHL3, ENSA, CHAC1, CXCR4, MPZL2, ALDH3B2, RALGPS2, GGH, TAF11, CPEB3, GPR12, GBA1, ZBTB24, CAV1, IRAG1, USP38, ATP6V0D1, SLC26A2, IFI27, NIPBL, TMEM45B, SH3BGR, ACOX3, PAMR1, ZC3HAV1, ZNF770, CACNA1D, HOMER1, SORBS2, UBE2N, PALM2AKAP2, AURKA, SMC4, YARS1, H2BC14, LYPD3, OASL, COPZ2, GRN, BTNL9, LMNB1, ELOVL7, EPHA2, PDZK1IP1, SLC25A13, SBSN, FLVCR2, RRM2, ZNF91, JPH2, TUBB2A, GPT2, SYNM, STEAP4, GPAM, SOX9, ALG13, DAPK1, SOX5, ZEB1, KLK7, DCT, GSN, RAB10, ENAH, GK, TNRC6A, SERBP1, WARS1, KLK8, CHRDL1, CCL27, PSEN1, MINPP1, MAPKAPK3, MYO5A, EIF4E3, TGM3, GTF3C6, SERPINA1, WEE1, GSTA3, TPPP, PDLIM5, MBOAT2, PLP1, LYZ, KCNK6, CCL22, CLDN1, SLC39A2, NABP1, FHDC1, IDH3A, SERPINB7, SYNE1, KCTD4, CAMSAP1, ARFGEF3, UHRF1, ADAMTSL3, ASPH, BHLHE41, HBEGF, IRAK2, MXD1, CWH43, IFIT3, PLA2G4B, CASP1, DNAJB6, DDR2, SERPINB8, ASPRV1, RPL22L1, CUL4A, GLUL, BDH1, MTURN, SDCBP2, WFDC3, TRAPPC3, SOX4, SCEL, GCNT4, SP110, FAHD1, GLB1L3, TCAIM, TGFB2, TMEM237, ID4, VMP1, CDC42BPG, KCNK5, MRPL42, KIF4A, RAB31, EZH1, CYP7B1, ACTR3, SEC24A, APOL1, SLC60A1, MUCL1, TUBB6, LMF1, SLC26A9, FNBP1L, COCH, PGM2, IL7R, NFIB, CDC50B, PARP12, G0S2, S100A7, PRELID1, ALOXE3, DDX60, NEK2, SCD5, SPRR1B, MYH3, CAMK2N1, SFN, C14orf132, TGFBR3, KNL1, MAPK6, DIP2C, CXCL8, LRRC59, LRP8, ME1, SLPI, IFI16, TMEM154, METTL9, TSC22D3, TXNIP, CASP7, BPY2B, EFHD1, VCP, ZDHHC20, POLR3B, DCD, DSC2, FOSL1, DTX3L, PLK2, CLDN8, CCL14, EPHX3, SLC6A14, TPM1, CPA4, KIF11, RCAN2, ABCC3, CRYAB, TRIM73, SDC2, CHI3L2, JMJD7-PLA2G4B, NAMPT, SMOX, PHLDA2, IRAK1, APOD, ZMPSTE24, AHNAK2, CAVIN1, IFIT1, IL13RA1, OTUB2, ZDHHC11, RANBP9, IGFBP5, RAI2, ZNF652, RAB27A, TCN1, OVOL1, EREG, DPH3, MPZL3, FAM110C, CD36, RBPMS2, S100P, ATP6V1C2, EIF1AX, MUC7, KRT6A, ZNF273, SF1, MANF, FAM111B, TNFAIP8, ABHD17C, BEX5, WFDC5, MAPK13, PTPRE, LEP, PPARD, ESYT2, SLC31A1, CCNB1, IL1RN, CERS6, FIGNL1, COXFA4L3, ATP6V0A4, ELL2, TRIM14, ARAP2, PIGW, PRSS3, TJP2, SHC1, SPTSSA, PIK3R1, S100A7A, UBE2L6, NLRP2, SLC7A1, AREG, SLC7A11
